Paper: PMC10007849
Gene lists read by software from the paper's tables and supplementary files (Rummagene). Names were converted to human gene symbols, whatever the organism studied; row order is not kept.

Column: 13046_2023_2618_MOESM4_ESM.xlsx-Cell_to_cell_adhesion-Unnamed_0
Caption: Additional file 4
Genes (39): EMD, SPTBN1, GIGYF2, CAPG, IST1, EHD1, PLIN3, BZW1, RPL29, TMOD3, DBN1, GCN1, CTTN, TWF2, ATXN2L, PLCB3, CORO1B, NUMB, GAPVD1, SH3GL1, ZC3HAV1, RANGAP1, ARHGAP1, SNX9, CNN2, CNOT12, STK24, KTN1, VASP, STAT1, RANBP1, SWAP70, PLEC, PPME1, EPS8L2, NOP56, PARK7, PSMB6, BAIAP2

Column: 13046_2023_2618_MOESM4_ESM.xlsx-MAPK-Unnamed_0
Caption: Additional file 4
Genes (25): PSMA3, PSMD5, PSMD14, EGFR, PSMD8, PSMB6, PSMB2, PSMC4, SPTBN1, PSMB4, KRAS, CALM3, GRB2, PSME3, CALM1, PSMC3, PSMA4, CALM2, PSME2, MAP2K3, PSMD4, PSMB3, PSMD1, PSMD6, PPP5C

Column: 13046_2023_2618_MOESM4_ESM.xlsx-WNT-Unnamed_0
Caption: Additional file 4
Genes (21): PSMD8, PSME2, PSMC4, PSMB2, AP2B1, PSMD1, PSMA4, PSMC3, PSMD4, PSMA3, PSMB3, RHOA, AP2M1, PSMD6, PSMD5, PSME3, PSMB4, PSMD14, CDC42, AP2S1, PSMB6
